Paper: PMC12380097
Gene lists read by software from the paper's tables and supplementary files (Rummagene). Names were converted to human gene symbols, whatever the organism studied; row order is not kept.

Column: jir-18-11551.nxml-Table_3-Gene
Genes (11): AKT1, ALB, BCL2, CTNNB1, EGFR, ESR1, MMP2, MMP9, PTGS2, STAT3, TNF
